Gene lists read by software from the paper's tables and supplementary files (Rummagene). Names were converted to human gene symbols, whatever the organism studied; row order is not kept.

Genes (566): DHRS9 DDR1 ACE2 ALPG TMEM40 CDH3 PLEK2 TSPAN1 LRATD1 VSIR CKMT1B SOX9 CYP2S1 S100A11 EFNA1 VGLL1 PPP1R13L SOX13 GRAMD2A MYO5B SMPDL3B NTF4 SLC44A4 PLXNB1 S100A7 GRHL2 S100A8 VIPR1 PLLP SDC4 ABLIM1 TMPRSS4 STARD10 ARL14 CXCL1 TGFA UPK2 TACC2 SCEL NUP62CL STAP2 PRSS22 DTX4 H1-0 F3 AQP3 PTPRU EHF DSG2 MARVELD2 FGFR2 OLR1 PADI1 IVL KLK8 C6orf132 PLS3 C3 FUT3 S100A9 PLCXD2 KRT5 LYPD3 S100P CELSR1 TSPAN8 LTBR C1orf116 VTCN1 PHGR1 EVPL HID1 ASS1 LSR TNFAIP2 KLK10 EPS8L1 PLEKHG6 CXCL16 KIAA1671 RBBP8NL IQANK1 PROM2 KLF5 KLF4 NHSL3 MARVELD3 EFNB2 IL1RN PRXL2A SPINT2 S100A16 HES1 CDS1 KIAA1217 RNASE1 TTC22 CST6 S100A10 ZNF185 MAPK13 MYH14 CFB NECTIN4 FERMT1 PCDH1 TGFBI KRT17 SAA1 TM4SF1 MDFI CDC42BPG KRT16 TPD52L1 EPHA1 AP1M2 LAMC2 CLIC3 SMAGP ANK3 MMP7 GRTP1 LAMA5 PLEKHA6 PLS1 LIPG CLDN4 GCNT3 CKMT1A PLEKHG3 BIK LYZ PRSS16 KRT15 KDF1 DMTN PTGFRN KCNK5 TINCR TNK1 PRKCZ ALDH1A3 RHBDL2 DEFB1 ALDH1A1 GDF15 DENND1C PERP RARRES1 EPS8L3 CTSH TMEM125 NIPAL1 TNS4 GRB7 MSLN FBLIM1 CEACAM1 AIF1L PGCKA1 WWC1 IRF6 CAMSAP3 DMKN CTSZ MUC16 FUT2 IGSF9 MAL2 ATP2C2 EPS8L2 FOXQ1 SAMD12 CRB3 KLK5 EGFR TNFSF10 NIBAN2 NPNT EPN3 KRT19 WNT10A SH2D3A HCAR2 MYO1B LGALS4 SLC52A3 LY6D INAVA RNF128 MAB21L4 SFTA2 IFI27 PLEKHA7 PKP3 BAIAP2L1 OAS1 IFITM1 CD24 SERINC2 MYO6 ESPN SFN SYTL1 KLK6 BMP4 TSTD1 GPRC5C NEBL LRATD2 ANXA8L1 ERP27 RAB20 HSD11B2 KRT6A ST6GALNAC1 WFDC2 EPAS1 ITGA2 MET AKR1C1 ERBB2 IGFBP3 MMP15 H2AJ USH1C ARHGEF5 TINAGL1 C1orf210 PRR15L CYP4F12 AGR2 AGR3 MTUS1 PRRG4 LARGE2 ALS2CL UGT1A1 TRIM29 FXYD3 CTSV FAM110C CLDN7 TACSTD2 MMP28 SERPINB1 KLK7 P2RY2 IL17RE EPHA2 MALL WNT7B GGT6 TNFRSF12A PDGFB ITGA3 PPARG NDRG2 CTNND1 CHMP4C ESRP2 MAOA SHROOM3 SPNS2 TUFT1 MTARC1 FABP1 PPP1R14C CDCP1 CXADR SH3RF2 ARHGEF35 OVOL2 IER3 PRODH VSNL1 NQO1 ADIRF PLAAT4 GSTO2 EPB41L4B RBM47 KRT14 SDC1 SACK1H ELF3 PCSK9 DNAJA4 SSH3 CNKSR1 EREG GRHL1 KLC3 CEBPA TP63 CORO2A SLC44A3 SAA2 SLC16A5 SERPINB5 MYO5C CDX2 MB MYO1D TMPRSS2 PTGES MUC13 TMEM54 ADGRG1 SYT8 SACK1E ITGB6 LIPH PTPRK PI3 PLPP2 CDC50B UGT1A6 ARHGAP8 MSX2 ITGA6 PTK6 STEAP4 CYB561 CAPN8 CLDN3 GPRC5A SP6 CLDN1 PPL ITGB4 MECOM PLAAT3 ANXA4 TSPAN6 HES2 MUC20 VIL1 CCDC120 CDA B3GNT5 LAD1 SULT2B1 MYEOV TJP2 ID1 CRABP2 KRT7 NTN4 PROSER2 LAMA3 TNNC1 JAG2 ST14 CYP1A1 CA2 CYP4F11 FBLN1 TNFRSF21 MGST2 HOOK1 BSPRY AREG TSPAN13 MAP7 TRIM31 PRR15 CD9 DSC3 SNCG TMPRSS13 KRT13 S100A14 BARX2 SLC37A1 DHRS3 PRRG2 C19orf33 KRT4 CRACDL FRK SPRR1B F2RL1 CAV2 TSKU AKR1C2 YAP1 F11R MACC1 SH3BGRL2 FOLR1 UGT1A10 GJB3 LYPD6B MISP LGALS9 SH2D4A CARD10 CYP3A5 PTPN3 EMP2 DSG3 TFAP2C VWA1 ALDH3A1 ANXA9 TMEM45B SOX15 FAT2 ALDH3B2 ARHGEF16 ANXA3 GJB5 ELMO3 MYOF KLK11 KRT20 MYZAP COXFA4L3 ABO ALPP EPPK1 LGALS3BP ADGRG6 PPP1R1B GABRE ANXA8 CTAGE4 SLPI TJP3 IL18 LGALS3 ABCC3 RHOV POF1B TMC5 PLBD1 EPB41L1 FGFBP1 CRYBG2 CGN KRT8 CSTA RNF43 ADAP1 GJB2 HPGD PKP1 MUC3A FAT1 SDCBP2 ELOVL7 MPZL2 TMEM139 PCSK6 JUP LLGL2 LAMB3 CBLC SCNN1A KRT80 PLSCR1 ANXA1 TSPAN15 RHPN2 KRT23 FA2H EPCAM CDH1 ADGRF4 NMU STON2 GPR87 VAMP8 MUC4 KCNK1 SAT1 UPK3B IL20RB DSP TMC4 TC2N ATP1B1 PTPRF ESRP1 HAS3 SOWAHB BCAM KRTCAP3 TMEM265 C11orf52 S100A2 RIPK4 MUC1 CEACAM6 DSC2 PKP2 MLXIPL CAMK2N1 GOLT1A SPTSSB PSCA PDLIM1 OCLN TES CDH17 AOC1 FOXA1 ATP8B1 AGRN COL17A1 GALNT12 S100A6 RASEF RNF223 PRSS8 ST6GALNAC2 COBL SPRR1A RAB17 RAB25 SPINT1 CYP4F3 CDC42EP1 GALNT3 LCN2 PAK6 SMIM22 AKR1B10 SYT7 HTATIP2 ADGRF1 MGST1 PATJ NECTIN1 JAG1 PDZK1IP1 MST1R SULT1A4 ME1 CEACAM5 GPX2 IL20RA MANSC1 B3GNT3 RHOD TMEM184A ARHGAP27 VAV3 AKR1C3 ERBB3 GDA KRT18 ANO9 FAAH SACK1B PTPN6 SACK1A ANO1 FGFR3 ANKRD22 BICDL2 GRHL3 LRG1 MPZL3 OVOL1
Column: 41598_2021_96875_MOESM2_ESM.xls-Induced_Transcripts-Table_S1_Differentially_expressed_transcripts_in_High_ACE2_samples_from_the_CCLE_dataset
Caption: RNA-seq data from **1**  Supplementary Table S1

Genes (1322): QTGAL PRR11 TMEM200A SGTB VSTM4 DNAJB5 MEIS3 CPT1C EVL ATP8B2 STARD8 BAALC NLGN1 FAM171A2 FBXO10 GNGT2 IFI16 PHF1 TOP2B CORO1A BTBD19 FLT1 KANK2 HMGN5 EVC CYBC1 GLT8D2 PITPNC1 ARSB ZC3HC1 CCDC106 HAUS6 LSM10 AFF3 PBK DOCK2 DCN GALNT16 GTF2H2 OSBPL8 ZNF439 TSHZ3 ABCC4 CYTH4 BCAT1 PSTPIP1 KLHL6 SMYD3 CERK AKR1B1 RAB39B FAM180A PCYOX1L GIT2 TMEM170B NTM ITPR1 ELFN1 KIF15 SAP30 MAP9 FCRLA CLPP LYL1 JAM2 PTPN7 NPIPA1 RPS27L BST1 GDI1 ZNF385D ADSL RNF150 ZEB2 ZHX3 GTF2H2C NAP1L3 SHANK1 OGFRL1 TBXAS1 ATP8B3 DIRAS1 SRGAP2 FBN1 PIKFYVE TASL LRRN3 PHF7 RTL5 SAMD14 TRPC1 PRPS1 TMOD2 RIC1 AGTPBP1 NCAM2 NFATC1 ARHGAP4 LST1 DSEL ARHGEF2 ORAI2 NKG7 IKBIP LOXL2 ARMCX6 FAM78A EXTL2 MPP4 EVI2B GPM6B CSPG4 ARMCX3 PLEK JAKMIP1 FAM229B TTC3 S1PR1 MMP17 TFPT IKZF1 CD70 RPSA PKIG TLCD3B PKD1 POLR1E MEF2C TACC1 NAV1 GPC6 FAM168A LCP2 TGFB1 COL5A2 ENTPD4 TCF12 TRPV2 STRADA ANXA6 TMEM131L TERF2IP ADAM12 CLIP3 FBXO43 LRP12 CCDC102B TRIM9 GPR162 GSPT2 RPS4Y1 DCK DACT1 ITGB3 FAM167A MAP1B MRAS EIF1AY SNRPN GNAZ EPHA5 HCST PYGO1 ITGA5 LONRF1 SNX20 SH3BGRL ZMAT1 CHSY1 PDE4B MPZ IL7R ZSCAN30 ATG16L2 PRRT2 TNKS HIC1 ENTPD1 CHRDL1 TBC1D19 GET1 DIXDC1 ATP6V1B2 TRERF1 MAGED4B ZGRF1 INKA1 ZNF625 LAT2 IL16 APOBEC3D KCNAB2 GBE1 TTLL1 RGL1 DGKI DOCK4 SUGP2 WDR7 ZNF589 NXPE3 NGLY1 RASA4 CORO7 ZNF428 RFTN1 NEIL3 PLEKHO2 POU6F1 PNPLA6 AP4B1 MSANTD4 KATNAL1 PBRM1 MYEF2 USP11 NCAM1 CDIP1 FYN RBM24 NICN1 ZNF814 CHST10 SLC39A6 INPP5B WAS P3H3 PNMA2 CCDC28B FKBP7 ADAMTS10 NCAPG TMEM220 TCEAL7 ZNF382 HYCC1 MAD2L2 CMTM3 ITGA4 TIPE2 BTN2A2 SGCB WDR6 DAAM2 DTX1 CPED1 ZNF420 RUFY3 BGN THY1 P2RX7 TOX DPYSL4 LOXL1 DEGS1 COL6A3 MCAM RNF138 SLC39A13 MAMLD1 LAIR1 BACH2 CACNA2D1 SSBP4 RFX8 ACTR8 KHDRBS3 TMEM145 OSBPL6 COL13A1 C20orf96 RHEBL1 ANTXR2 IMPA1 BEX1 ECI2 KCNQ5 ENPP2 SCG5 WDCP AKNA MSRA CD320 JCHAIN CPQ CLIC4 DZIP1L NREP CYP2U1 PLCL2 C8orf88 MAP3K3 LY86 GINS4 ARHGAP9 C14orf132 VAMP2 BMERB1 NPAS1 TSPYL2 DYNC2H1 HCFC2 DPF3 ATP10A MICB PIP4P2 TBX2 SGCD SPN TRIB2 LPXN SYNC LIMS2 TMEM106A CIBAR1 PCBP3 BNIP3 DDR2 ROBO1 ARNT2 IRAG2 DDHD2 CUEDC2 CNTLN NCOR2 SP140 EYA4 HAUS1 MAP4K4 MICU3 CRLF1 P2RY8 SETMAR TMSB15A STAP1 BLMH STX2 DLX1 HDGFL2 KAT2B DDHD1 EID2B IRF4 PTPRN SYNE1 OSTM1 RFX5 SMAD4 ADAMTS2 GFPT2 ZNF737 LTA KLF12 ASAP1 MPP1 SEPTIN4 VPS35L ICA1L NISCH ZNF85 MAB21L1 ZNF671 ROBO3 GPR155 TUBB4A RAB30 STK33 SLC35B4 GLT8D1 RECK NT5DC2 HACE1 SCML2 BATF3 S100PBP CNTNAP1 ADAMTS7 BMP2K R3HCC1 ZNF83 MAPK11 CXXC1 SLC17A9 LRRC17 KCNMA1 VKORC1 KIF2A LZTS1 C11orf96 KIAA0408 TYMS FMNL3 DOCK11 ST8SIA4 LSAMP BTK PAQR3 LOX HIP1 NME4 CCR7 JAKMIP2 ALOX5AP RNF182 NPIPA5 ZNF529 GAS7 SEPTIN1 POLR3GL COL3A1 ETV1 PCDH18 MYO9B STK10 GFRA1 AEBP1 RANGRF NEXN MTMR9 RASSF8 CAMK1D CD79A HHIP NUCB2 DEMA1 RRM2B ATF5 TSHZ1 RBBP4 IL21R PMP22 NNT SPARC TLN1 SLC2A3 TUBA1B SOX12 JAK3 TTC7B COQ10A USP4 STARD9 TCF19 MYL6B BRSK1 DNMT1 PIANP SRGN RFLNB GNPDA2 PIEZO2 EBF1 FNBP1 FGF5 DPYSL2 GAB3 ATP6V0E2 TCEA2 GPSM3 DNAJC12 MZB1 KIAA1549L ZSCAN18 NBPF8 PSD SEC22C SLC12A5 PLXNC1 PINX1 ITGAL RTTN EDEM1 GREB1 APBB1IP CD52 DOK1 ZNF493 ARHGAP15 HVCN1 ANKRD34A MEX3B NBEA DZIP1 ZBTB47 TSPAN4 ABRAXAS1 CAMK1 CD83 C21orf58 SNURF TTYH2 EPG5 ZNF546 TMEM268 RASGRP2 RBFA PIAS2 OXCT1 ELOVL2 SAMSN1 FAM110B GSTM2 CNIH3 FMNL1 ZNF736 ARHGAP33 GAMT PTGIR POLR3D ZNF775 TBC1D10C HS3ST3A1 ELP2 NAV3 CCL2 RUNX3 SELPLG PIM2 ME2 SGIP1 SH3RF3 GPR173 SARDH SEMA6C TWF2 RUMY2 KCNE4 NDST2 INTS6L ARL14EP ARHGAP31 TCF4 WIPF1 DBN1 SOX5 KBTBD8 ADGRB2 CCDC107 CD27 ZKSCAN8 ANKLE1 HSF2 ZMAT3 IL10RA ADAM22 DOK3 MCUB CAMTA2 SEC11C PCOLCE SALL2 LANCL1 ARSG PRR3 ZNF333 NCKAP1L COL1A2 ZNF655 MPHOSPH9 SLAIN1 CDO1 HSD17B14 PTPRC PRKCA GEM SCN8A THBS2 CDK14 DYM PARVB MRC2 MAGED4 VAT1L SH2D3C GPC2 CDKN2D ELOVL5 TXNDC15 BMPER STIMATE CD99L2 STEAP1B PRKD1 NR3C1 TECPR1 PDE1B MCTP1 C12orf57 UPRT PIP4K2B AMPD2 GPSM1 ZNF667 HOXC4 PINLYP CPEB1 KATNAL2 SEPTIN11 PKN1 C1QTNF5 ENG TERT ARMC6 ADAM19 EVI2A ACAP1 DLG4 RHOQ RASA3 ST3GAL3 TNFSF4 ACTA2 LRRC8C MDFIC EFEMP2 B4GALT6 PEAK1 DDX3Y ZFP69B ATRNL1 VAMP1 CADM1 CLEC11A FLI1 CD37 SYDE1 GALK1 ANKRD28 PIK3R5 AP1S2 KDM5D NEK1 ATM TCF3 CD72 SRPX SLC43A3 PIK3CG TNFRSF13C ZNF804A C1orf54 MOB1B SMIM29 DNAJC8 SLIT2 PBX3 SPI1 DYNC1LI1 SPRED3 ACAT1 ITGA7 NIBAN3 FBXO5 NRN1 PCNT ANK2 BICD1 USP49 GYPC LAYN MCRIP1 SUGCT NCKAP5L USP13 ADAMTSL1 PLEKHO1 PIP4K2A PNMA8A MXD3 A1BG KCNAB3 FSD1L HPF1 CDON GMFG SACS CCDC136 POLH ETV5 DENND5A ODC1 FAM216A EPOR PHF21A TBC1D1 TMX4 TUBB DPY19L2 TRAF1 PRKD3 CD33 UAP1L1 SLC35G2 TMEM255B NOG ZNF22 CNKSR2 ARMCX2 XYLT1 MAP7D3 B4GALNT1 ABL2 SLC9B2 COL11A1 ZNF626 MSC CYFIP2 HECTD2 GPR18 GDNF RSU1 RAB33A RGS4 SLC16A6 HDHD2 TRAM2 PSIP1 RRAGD SCMH1 CNPY4 ADARB1 SLFN11 PALM2AKAP2 MARCHF3 DPF1 TBC1D5 SNAP25 VWCE ARHGAP17 DPY19L3 SSC5D ITPRIPL1 CHST2 TLE4 COL6A2 AHRR REEP2 PRELID3A CYTL1 ACLY ESM1 COLEC12 DCP1B SEC31B VCAN DACT3 NEGR1 C16orf86 RBPJ CLGN RGS19 PCNX4 MMP16 NTAN1 ZNF71 POLK BCORL1 CDKN2C SEPTIN5 CHMP7 CARMIL2 POPDC1 NLRP1 RBMS3 QKI BLK HLX PPFIA4 PDZD4 NAP1L1 TBKBP1 GRAMD1A APH1B SLC4A8 RRM2 PLPP4 DHX30 RCBTB2 ZNF37A IMPDH2 PARP3 LOXL3 ELMO1 ZFP82 CEACAM21 RTN4RL2 TRAF3IP3 PFKFB4 WDR17 NFATC2 CYTIP CCR10 TBXA2R APOBEC3G MAST1 SCARF2 CCDC85B DCLK2 ZC4H2 CXCL12 NDN MYO5A NPR2 RAB29 NRGN PPP3CC MYO1G F2R LPIN1 CEP85L RFX7 MARCHF4 PKD2 FGFR1 FBXL7 NLGN2 PCM1 HSPA13 MAP4 APBB1 NFIC SNED1 CD53 SEC14L1 CORO2B HDAC5 HMBOX1 PAX5 MLH1 LIX1L PARVG ARHGEF9 MAGEH1 GDF5 NRSN2 LONP1 CGGBP1 LIMD2 GJC1 PTGFR ST6GALNAC4 PLCG1 STMN1 CBL ZDHHC2 GPATCH11 DYRK3 CEND1 ANKRD37 PARP1 PTPN22 MON1A SKA1 EZH1 ARHGAP19 GLI1 SOBP SLC25A20 RAB8B BNIP3L RASSF1 DTNA PDE4A GNAI2 SPIB GLIPR2 PCBP4 FKBP5 PRDM8 PRAF2 MSRB3 SNX25 ABHD14A TESPA1 ENO3 OPRL1 AKT3 PXK KCTD7 CAND2 IL11RA CLSPN SHQ1 CTSK SH3KBP1 SSBP2 LDLRAD4 SLC1A4 PPP1R18 ANGPTL2 SMAD9 RTN1 LDB2 TUBA1A SASH3 CAMK4 WDR41 ANKRD44 CTHRC1 CCDC74B SLC22A17 GRK3 ARB2A AK5 ARMC9 ADGRA2 POLR3G AASS RCBTB1 GNG7 NT5M COL6A1 BEND5 ANP32E SH2B3 BAG2 NIN HCLS1 RPSA2 ZCCHC24 CCDC88A AGPAT4 UBE2S SLC4A7 RHOJ UBTF APOBEC3C NTNG2 MTFR1L RAD51D LHFPL6 PLPP7 ASMTL SMARCD3 ZNF43 ST6GALNAC6 MCOLN2 ZNF569 FADS2 IFFO1 POFUT4 ZNF25 MEF2D PDXP POSTN HMCN1 APLP1 INTS9 EEF2 ZNF682 TRO WDFY4 HMGB2 SLC36A4 ARHGEF6 SYNE3 GNG2 UAP1 PDZRN3 CD248 CRMP1 KCTD20 LY96 C4orf46 UROD EDA2R TWIST1 RBM5 EMP3 RIPOR2 NLRC3 TICAM2 MICAL1 LRRC34 PTBP2 CCDC74A F2RL2 ZNF93 SPATC1L TTLL7 FGF2 IL12RB1 SCG2 PDHB MAPRE2 RECQL FHL1 ATP11C UHRF2 CHN1 VIM CLASP2 GPX7 PRKAR2B ATP6V1G2 ZNF512 GPR176 PHACTR1 HCN2 RHOH PKIA SV2A RPL17 COLGALT2 SLA ZFP30 MSN LRRC15 FSD1 MBD1 DCHS1 PNOC ETS1 TNFSF12 TBCB STXBP1 NRROS ENO2 CARD8 OGG1 S1PR4 C19orf12 C1orf216 TUB SUSD5 TNFRSF8 YPEL1 PDGFRA NEU3 CLTCL1 SNAPC2 TTC28 MND1 BCL2A1 STK32B DENND5B GNB5 KCTD17 CACNB1 ARHGEF25 C3orf18 HSPB6 TTL AGAP2 LAPTM5 NAP1L5 CFAP97 LGALS1 POU2F2 GABBR1 SAXO6 SPART JADE1 ITGA10 HPCAL1 PTX3 ZNF570 HIPK2 GNG11 PPM1F APPL1 MAP7D1 PGBD1 SLC25A42 ZDHHC17 TMEM59L TRIM46 DDX39A PRRX1 PPIP5K2 PDE1C PTN BMI1 PRR16 GXYLT2 PAG1 KDM2B SHISAL1 SCN1B KAT6B SHCBP1 CPXM1 ARMCX1 PHC1 LSP1 ST3GAL2 RGS1 GPR3 SMIM10 ERCC2 MAPK12 SLIT3 PCDH9 PPP1R16B NKTR DPYSL3 KIF3C YIF1B FCHSD2 CYLD SCFD2 ADAMTS6 SRM PJA2 CDK15 ZNF730 C18orf54 CD4 ACADM ATXN7L2 ZNF254 CREM BCL2 SHOX2 SRGAP2C PIK3C3 WDR19 SMIM11 TENM3 DNAJC18 ARL10 TMEM119 SIT1 TMEM158 ARHGAP22 TAFA5 ASPHD2 BEND6 PTPRCAP BNC2 DOK2 ZNF568 SNPH PHTF1 RNF144A PFAS INSYN2B MAP3K12 SYNGAP1 GTF3C6 JAM3 KLF2 PLEKHG2 RNF122 ALPK2 CHST11 KIAA1586 PDLIM3 PRKACB AMPH RASSF2 NR2C2 SLC20A1 SFMBT2 RSAD1 SEPTIN6 JAZF1 TMX3 BEND4 VASH2 FGF1 EHD3 APBA2 CDH11 GDF11 ST3GAL6 TUBB2B CDH2 NUDT11 KIF5A ABI2 DENND2A GK DCLK1 GLIPR1 MAP3K7CL SLC8A1 TXNL1 MLLT11 RCN3 DGLUCY CELF2 EXOG SPCS3 FMN2 PPM1M DLL3 ARMCX4 MGARP CACNA1A PDCD1LG2 FUZ NSMAF DOCK10 FOXN3 KLRG1 ZEB1 ATP1A3 MYBL1 CD48 USP22 TRDMT1 ERCC1 CEP170 UCHL1 ADA2 KIRREL2 KIF5C MAPT GOLGA8B PRUNE2 TMSB15B SPC24 RHOA PRRT3 GNB4 SMAP2 OLFML2B PDGFRB EID1 BCHE MACF1 SLC39A3 ZNF549 CNN1 UHRF1 PRKCB ITGA11 ABI3 ELOVL4 GRAP TXNL4A BLOC1S6 TTLL3 TPGS2 CD79B EXOSC9 MMP2 PCDH10 MAP1A WASF1 MAP4K1 CXCR4 PPM1K ELP6 ZNF583 WDR76 ARID5A SARM1 SRR NTNG1 EMILIN1 PSMC3IP FERMT3 CEP112 P2RX1 CBX5 P3H1 ACSL4 SOAT1 PDLIM2 SDC2 GRK5 ZFP28 ANGPT1 CD200 ZNF726 HAND2 ZNF521 NCDN ATP5F1A GPR183 RABEP1 ZNF175 PREX1 LDHB CERKL TIMM21 TMCC2 ZCCHC18 NAIP ZNF559 VASH1 RASAL3 ZDHHC8 RILPL2 RCSD1 COL8A1 ACAA2 ZNF100 AP1M1 TMEM263 CNRIP1 FADS1 PIK3CD ZAP70 MFAP4 POLI RAB3A CIITA TIFA CRACR2A PAPPA SLC43A1 ZNF738 ZCCHC7 GPAT4 RASSF4 MEX3C WDR54 ZIK1 NMT2 MOB3A MEI1 HGF ZNF429 SYT11 TRIM58 PLCXD1 CSGALNACT2 TLCD5 GNB3
Column: 41598_2021_96875_MOESM2_ESM.xls-Repressed_Transcripts-ID
Caption: RNA-seq data from **1**  Supplementary Table S1

Paper: PMC8410838
